Paper: PMC5779972
Source: Rummagene, which extracts columns of genes from supplementary tables. Genes are given as human symbols even where the study used another organism, and not in the table's order.

Column: mmr-16-06-8907.nxml--Gene
Caption: as an internal control. The primers used in the present study are listed in **Table II**  Reverse transcription-quantitative polymerase chain reaction primersID1S100A9CDKN2AMMP1GAPDH
Genes (5): ID1 GAPDH CDKN2A MMP1 S100A9
